Paper: PMC8486213 (part 4 of 18)
Gene lists read by software from the paper's tables and supplementary files (Rummagene). Names were converted to human gene symbols, whatever the organism studied; row order is not kept.

Column: CAS-112-4377-s001.xlsx-Supplementary_Table_8-Unnamed_17
Caption: Research [JFCR]. Clinical information of samples analyzed in this study is shown in Table **[Link]**  Supplementary Material  Click here for additional data file
Genes (620): A2M, AARS2, AATF, ABCA2, ABCA6, ABCC8, ABR, ACAA1, ACACA, ACER3, ACMSD, ACO2, ACOX2, ACTB, ACTN1, ACVR2A, ADCY4, ADCY5, ADCY7, ADCY8, ADCY9, ADCYAP1R1, ADH1C, ADH6, ADH7, ADI1, ADRA2B, AGO2, AGO3, AGPAT3, AGPS, AGXT, AHCYL1, AKT1, AKT1S1, AKT2, ALDH3B2, ALDH5A1, ALDH7A1, ALDH9A1, ALDOA, ALDOC, ANAPC11, ANAPC4, AP2A2, AP4S1, APBB1IP, APCS, APOE, APP, ARHGEF25, ARIH1, ARPC5, ARSH, ATP1A4, ATP1B2, ATP1B3, ATP2A3, ATP5F1A, ATP5MF, ATP6AP1, ATP6V1E1, ATP6V1G2, ATP6V1H, ATRN, AXIN1, B3GAT3, B3GNT3, B4GALT2, BAAT, BAD, BANF1, BAX, BCAN, BCAT2, BCKDHB, BIK, BRAF, BRIP1, C1QA, CA9, CACNG7, CALM1, CALM2, CAMK2D, CANX, CAP2, CASP1, CBL, CBX3, CCL13, CCL8, CCND1, CCNE1, CCR4, CCR6, CCT5, CD34, CD36, CD3G, CD4, CD40LG, CD79A, CDC40, CDKN1B, CFLAR, CGA, CH25H, CHP2, CHRFAM7A, CHRNA4, CHRNA7, CHST13, CHST14, CHUK, CLDN16, CLP1, CLTA, CLTB, CLTC, CNOT3, COL2A1, COL4A2, COL5A2, COL6A2, COL9A2, CPSF3, CPT2, CREB1, CREB3, CRKL, CTNNB1, CTSG, CTSO, CTTN, CXCL10, CXCL8, CXCR6, CYB5A, CYB5R3, CYP1A1, CYP2A13, CYP2D6, DBI, DCP2, DCTN1, DCTN3, DDIT4, DDO, DEFB107A, DEFB114, DGKE, DLAT, DLG1, DNAJB9, DNM1, DOCK1, DPM3, DRD2, DSG3, DTYMK, DYNLL1, DYRK1A, EIF4A2, EIF4B, EIF4E, ELK1, ELOVL3, ELOVL7, ERBB4, ERCC3, ETFDH, EVL, EXOC4, EXOC7, EXOSC2, EXOSC6, F9, FABP1, FAM153A, FANCA, FBXO17, FCGR1A, FCGR3A, FEN1, FGF17, FGF20, FGF21, FGF4, FGF6, FGF7, FGFR1, FGFR2, FOS, FOXO1, FTL, FZD3, FZD4, FZD8, GABRA3, GABRA5, GABRB2, GALC, GALNT1, GALNT13, GANAB, GATA4, GCG, GCNT1, GGT5, GHRL, GJA8, GJD2, GLA, GLCE, GLRA1, GLS, GNA13, GNAI2, GNAO1, GNB1, GNB2, GNB5, GNG10, GNG11, GNG12, GNG13, GNG3, GNG4, GNG5, GNG7, GNGT1, GNGT2, GOT2, GP1BA, GP1BB, GPAT4, GPI, GPT2, GPX1, GRB2, GRID2, GRIK1, GRM1, GSK3A, GSTA3, GSTM5, GSTO1, GTF2H2, GTF2H4, GUSB, GXYLT1, H1-0, H2AC7, H2BC1, H2BC3, H2BC5, HADHA, HADHB, HAGHL, HEXA, HEY1, HK2, HK3, HLA-A, HLA-B, HLA-C, HLA-DPA1, HLA-DRB1, HLA-F, HMGCL, HRAS, HRH3, HS3ST2, HSD17B2, HSD17B7, HSD3B1, HSD3B2, HSPA1B, IDH1, IFI27, IFIH1, IFNA17, IFNA21, IFNA6, IFNB1, IKBKG, IKZF2, IL1B, IL3, IL6, INPP4A, INS, INSIG1, IRAK2, IRAK4, IRS1, ITGA4, ITGA9, ITGB3BP, JAK1, JAK2, JMJD7-PLA2G4B, JUN, JUNB, KARS1, KAT2A, KCNA10, KCNJ4, KCNJ6, KCNJ8, KDM4B, KIF22, KIF2C, KIFC3, KLF6, LCP2, LDHB, LDHD, LEF1, LIG1, LIPC, LMNB1, LPGAT1, LRP8, LUM, LY96, MAML1, MAN1C1, MAP2K1, MAP2K2, MAP2K6, MAP3K8, MAPK1, MAPK10, MAPK11, MAPK14, MAPK3, MAPK7, MAPK9, MAS1, MAX, MCM4, MCM5, MDH2, MDM2, MGAT2, MKI67, MMP13, MOCS1, MOV10, MSH6, MT-ATP6, MT-CYB, MTHFR, MTMR2, MTOR, MVB12B, MYC, MYH10, MYH11, MYH14, MYH8, MYL6, MYO18A, MYO6, NCAN, NCBP1, NCF2, NCOA2, NCOA6, NDUFS7, NECTIN3, NEDD1, NELFCD, NEO1, NFYA, NGEF, NKX2-2, NKX6-1, NMU, NOCT, NOS1, NPM1, NRBF2, NRG1, NSDHL, NUDT21, NUP43, NUP54, NUP62, NUP88, OAZ3, OGDH, OLFM1, OMD, OR2D3, OR8I2, ORC2, ORC5, P2RY14, P4HA2, PABPC1, PAFAH2, PAK2, PAK6, PAPPA2, PARN, PARP4, PAX6, PCDHB1, PCNA, PDE3A, PDE6B, PDLIM1, PDPK1, PEDS1-UBE2V1, PER1, PFKFB1, PFKP, PGF, PHLPP1, PICK1, PIGL, PIGT, PIK3C2B, PIK3R1, PIK3R2, PIP5K1B, PIP5K1C, PLA2G12A, PLA2G2F, PLA2G4A, PLA2G4B, PLCB3, PLCD3, PLCG1, PLD1, PLD4, PMF1, PMVK, POLD2, POLD3, POLD4, POLR1D, POLR2A, POLR2B, POLR2C, POLR2D, POLR2H, POLR2I, POLR2J, POLR2L, POLR3B, POLR3D, POLR3E, POLR3GL, POLR3H, PPIL2, PPM1D, PPP1R15A, PPP2CB, PPP2R1A, PPP2R3B, PPP2R5C, PPP2R5D, PPP3R1, PRIM2, PRKAB1, PRKACB, PRKACG, PRKAR2A, PRKCI, PRKCQ, PSEN1, PSMA1, PSMA2, PSMA4, PSMA5, PSMA6, PSMA7, PSMB1, PSMB2, PSMB3, PSMB4, PSMB5, PSMB6, PSME4, PSTPIP1, PTGDR2, PTK2, QPRT, RAC2, RAC3, RAF1, RAP1A, RB1, RBL2, RBPJ, RBX1, RDH10, RFC5, RGMA, RHAG, RICTOR, RIPK2, RNPS1, ROBO2, RPA2, RPA3, RPA4, RPL37A, RPS27A, RPS3, RPS6KA1, RPS6KB2, RPSA, RPTOR, RRM2, RXRA, RYR2, S100A12, SCN8A, SCP2, SDC1, SDC2, SDHC, SEC11A, SEMA6D, SERPINE1, SERPING1, SF3B3, SGO2, SGPL1, SGSH, SH2B2, SH3GL2, SH3KBP1, SHC4, SHMT2, SIRPB1, SLC11A1, SLC16A1, SLC1A1, SLC22A2, SLC25A10, SLC35B2, SLC44A1, SLC44A4, SLC6A19, SLC6A6, SLC7A10, SLCO2B1, SMAD2, SNAPIN, SNRPD3, SOD1, SOS1, SPCS2, SPCS3, SPTLC1, ST3GAL2, ST3GAL3, ST6GAL1, STAT1, STK11, STS, STUB1, STX10, STX16, SYNE1, TAB2, TAB3, TAF5L, TAP1, TBL1XR1, TDG, TEAD3, TEK, TERF2, TGFA, TGFBR1, THEM4, TJP1, TK2, TLE3, TNFSF10, TNNI1, TOMM40, TPH1, TPM1, TPMT, TPR, TPTE2, TSC2, TUBA1A, TUBA3C, TUBA4A, TUBB4A, UBE2D1, UBE2N, UBE2Q2, UBTF, UGT2A1, UGT2B11, UGT2B7, VHL, WDR43, WNT10A, WNT5A, WNT9A, WWP1, XCR1, XPO1, YES1, YWHAB, YWHAZ, ZBP1, ZDBF2, ZFP36

Column: CAS-112-4377-s001.xlsx-Supplementary_Table_8-Unnamed_18
Caption: Research [JFCR]. Clinical information of samples analyzed in this study is shown in Table **[Link]**  Supplementary Material  Click here for additional data file
Genes (596): ABCA4, ABCB11, ABCC2, ABL1, ACLY, ACOX1, ACOX2, ACSS1, ACTN2, ACTR2, ACVR2B, ADAM17, ADCY1, ADCY6, ADCY8, ADCY9, ADCYAP1, ADH1A, ADH4, ADH7, ADRA2A, ADSS1, AGER, AGO4, AIM2, AKR1B10, AKT1, AKT2, ALDH3A2, ALDH9A1, ALDOB, ALG13, ANAPC5, ANAPC7, ANXA2, AOC3, AP1B1, AP1S2, AP2M1, APP, ARHGAP4, ARPC4, ARSA, ARSL, ATF3, ATG5, ATP1B1, ATP1B2, ATP1B3, ATP6V0B, ATP6V1A, ATP6V1H, ATR, AURKB, AWAT2, B3GALT5, B3GALT6, B3GAT1, B3GAT3, B4GALT6, BAD, BAK1, BAX, BCL10, BEX3, BID, BIRC3, BMF, BRAF, BSG, BTC, BUB1B, C1QB, CA1, CAB39L, CACNA1A, CACNG8, CALM2, CALM3, CAP1, CARD8, CCL7, CCR5, CD19, CD247, CD274, CD276, CD40, CD79B, CDK1, CDK19, CDO1, CENPI, CHAD, CHRM1, CHRNA5, CHUK, CLDN16, CLDN20, CLDN4, CLTC, CNDP2, CNOT2, COL3A1, COL6A1, COL6A3, COL9A3, COX8C, CR1, CREB1, CREBBP, CRK, CSGALNACT2, CSNK1D, CSPG4, CTNND1, CTSV, CUL1, CUL2, CXCR1, CXCR3, CYP26A1, CYP2B6, CYP2E1, CYP3A43, CYP4A11, CYP4A22, DBH, DBT, DDB2, DEFB108B, DEFB115, DEGS2, DGKD, DLD, DLG3, DNAJC5, DOCK2, DOK2, DPM2, DRD3, DSP, DUT, DVL1, DYNC1H1, E2F1, EDC4, EIF2S1, EIF4B, EIF4E, EIF4E3, EIF4G1, ELOVL3, ENO1, EPS15L1, ERBB2, EREG, EXOSC3, FABP2, FAM153A, FANCC, FBN1, FBXL3, FBXW11, FBXW2, FBXW5, FERMT2, FGD2, FGF22, FGF5, FGF7, FGF8, FGFR3, FGFR4, FGG, FIG4, FLCN, FOS, FOXO1, FOXO3, FOXO4, FTH1, FUT8, FYN, GAB1, GABRA6, GABRB3, GAK, GALNT15, GALNT2, GALNT8, GANC, GCG, GCGR, GFPT1, GGT7, GJA9, GJB1, GLRA2, GNA13, GNAI3, GNAT1, GNAT3, GNB2, GNB3, GNB5, GNG10, GNG11, GNG13, GNG2, GNG4, GNG5, GNG7, GNGT1, GNGT2, GOT2, GP1BB, GP5, GPAT2, GPAT4, GRIK2, GRIN2C, GRK2, GRSF1, GSTM1, GSTP1, GTF2H3, GUSB, GYG1, GZMA, H1-2, H2AC19, H2AC8, H2AX, H2BC3, H3-3A, H3Y1, HADHA, HDGF, HELZ2, HES5, HEXB, HEY2, HLA-B, HLA-C, HLA-DMB, HLA-DPA1, HLA-DPB1, HLA-DRB3, HLA-E, HLA-G, HMGB1, HNRNPUL1, HRH3, HS6ST1, HSD11B1, HSD17B3, HSD3B2, HSD3B7, HSPA8, HSPG2, HUS1, IAPP, IDH2, IFI35, IFNA21, IFNA6, IFNA7, IKBKB, IKBKG, IL10, IL12B, IL17RB, IL1A, IL1R2, IL3RA, IL4I1, INS, IRF8, IRF9, ITGA3, ITGA4, ITGA5, ITGAV, ITGB2, ITGB3BP, JAK1, JAK2, JAK3, KAT2A, KCNB1, KCNJ5, KCNJ9, KHSRP, KIF15, KIF5B, KLB, KLRK1, KYAT1, LAMC1, LAMP2, LCAT, LCK, LEF1, LILRB2, LPA, LTB4R, LYN, MAGOH, MAP2K1, MAP3K1, MAP3K7, MAPK10, MAPK11, MAPK12, MAPK13, MAPK3, MAPK9, MAPKAP1, MAPKAPK2, MAPT, MAX, MBD4, MCCC2, MCM2, MCM5, MCM6, MDC1, MDH2, MEF2A, MGAT3, MME, MMP14, MNAT1, MOCS2, MSMO1, MT-CYB, MVK, MYH11, MYH15, MYL1, MYL12A, MYL6B, NAMPT, NAP1L1, NAT1, NCBP2, NCOA3, NDUFV1, NECTIN2, NEFL, NELFB, NEU3, NFX1, NFYB, NGLY1, NHP2, NME1-NME2, NPFFR2, NPY1R, NR1H3, NR4A1, NRAS, NSF, NT5C, NTN3, NUP133, NUP37, NUP54, NUP88, OGN, ONECUT1, OPLAH, OR2D2, ORC4, P2RX1, P2RY1, PAK5, PARD3, PARP3, PARVG, PAX6, PC, PCF11, PCSK1, PCYT1B, PDE3B, PEDS1-UBE2V1, PEX3, PEX7, PGAM1, PGAP1, PGR, PHF7, PHLPP1, PIGB, PIGK, PIK3C2G, PIK3CA, PIK3R2, PIK3R3, PIKFYVE, PIP4K2A, PIP4K2B, PLA2G2A, PLA2G2E, PLA2G2F, PLA2G6, PLBD1, PLCG1, PLD2, PLXNA1, PLXNB1, PMPCA, PNPT1, POLA1, POLD1, POLR1A, POLR1B, POLR1C, POLR1E, POLR2A, POLR2B, POLR2C, POLR2D, POLR2E, POLR2I, POLR2K, POLR2L, POLR3D, POLR3E, POU2F1, PPARA, PPARG, PPIA, PPP2R1A, PPP2R1B, PPP2R5D, PPP2R5E, PRIM1, PRKAB2, PRKACA, PRKACG, PRKAR1A, PRKAR2B, PRKCG, PRKCQ, PRKD1, PRKG1, PSAT1, PSEN2, PSMA2, PSMA3, PSMA5, PSMA6, PSMA7, PSMA8, PSMB1, PSMB2, PSMB3, PSMB4, PSMB5, PSMB6, PSMB7, PSMF1, PTGIR, PTGS2, PTK2, PTPRJ, RAB5B, RABEPK, RAF1, RALA, RAPGEF1, RBL1, RHOA, RICTOR, RIPK1, RIPK2, RNASEH1, RPA1, RPA3, RPA4, RPS15, RPS3A, RPS6KA2, RSF1, RXRG, S100B, SCP2, SDC2, SDC4, SDHD, SERPINE1, SF3A3, SF3B2, SGO1, SHMT2, SHTN1, SLC16A8, SLC1A4, SLC1A6, SLC25A20, SLC2A13, SLC30A1, SLC36A2, SLC6A18, SLC6A5, SLC6A7, SLCO1B1, SLCO4C1, SMAD3, SMURF2, SNRPE, SOAT2, SOCS6, SOD1, SORBS1, SPCS1, SPDYC, SPIRE2, SRR, SRSF9, SSB, ST3GAL1, ST3GAL3, STAT3, STEAP3, STIM1, STUB1, STX11, STX8, SUMF2, SUN2, SUPT4H1, TAB2, TAB3, TACR2, TAF13, TAL1, TAP1, TAP2, TARS1, TBL1XR1, TDG, TFDP1, TFPI, TGFB1, TGFBR2, TGIF1, THEM4, THRB, TIAM2, TIMM44, TLE1, TLR2, TMPRSS6, TNNI2, TNRC6A, TPM2, TPP1, TRAF2, TREH, TRPC7, TSG101, TSPYL2, TUBB1, TUBB2A, TUBB4B, TUBGCP5, TXNRD2, TYMS, U2AF2, UBA52, UBE2C, UBE2D1, UBE2D3, UBE2E1, UBE2J2, UCHL1, UGP2, UGT2B10, UQCRHL, UQCRQ, UROC1, VAMP2, VAMP7, VPS37A, VWF, WNT4, XRCC4, YARS1, YWHAB, YWHAZ, ZMYM2, ZNF211

Column: CAS-112-4377-s001.xlsx-Supplementary_Table_8-Unnamed_19
Caption: Research [JFCR]. Clinical information of samples analyzed in this study is shown in Table **[Link]**  Supplementary Material  Click here for additional data file
Genes (598): AATF, ABCA12, ABCC11, ABCG1, ABL1, ABO, ACADS, ACER1, ACIN1, ACOT1, ACOX3, ACSL6, ACY3, ADAM9, ADCY4, ADCY9, ADCYAP1R1, ADD3, ADH5, ADH6, ADH7, AGPAT4, AGPAT5, AGRN, AHCTF1, AICDA, AKT1, AKT2, AKT3, ALDH3A2, ALG1, AMY1A, ANAPC10, ANAPC5, ANGPT1, AP1M1, AP2B1, AP2M1, APH1A, APIP, APP, ARHGEF16, ARPC5, ARRB2, ARSB, ARSF, ATP1B3, ATP6AP1, ATP6V1B1, ATP6V1G2, AVPR2, B3GAT2, B3GNT4, B4GALT5, BACE2, BAD, BAX, BBOX1, BID, BIRC3, BLNK, BRCA1, BRF2, C1QC, CAB39L, CACNG6, CADM1, CALM3, CALR, CARS2, CAVIN1, CBL, CBX3, CCL11, CCL3L3, CCL7, CCNA2, CCR6, CD4, CD40, CDC14A, CDC40, CDC6, CDON, CER1, CES5A, CFTR, CH25H, CHEK2, CHRDL1, CHRM2, CHRNA7, CHRNB2, CHUK, CLDN14, CLDN3, CNTN1, COL17A1, COL4A1, COL6A2, COL7A1, COMT, CORO1A, COX5B, CPE, CPEB1, CPS1, CPSF2, CPSF3, CREB1, CREBBP, CRKL, CROT, CRTC1, CSNK1E, CSNK1G3, CXCL1, CXCL10, CXCL8, CXXC1, CYP21A2, CYP2C19, CYP2F1, CYP7A1, DCN, DDC, DEFB110, DEFB116, DGAT1, DGKK, DLST, DNM1, DNM2, DOCK3, DPM1, DPP4, DPYS, DRD5, DYNC1I2, DYNLL2, E2F1, E2F2, ECHS1, EIF4E, EIF4G1, EIF4G2, ENAH, EP300, EPHX1, ERN1, EXOSC1, F8, FAM153A, FANCD2, FBXL3, FBXW11, FBXW7, FCER2, FCSK, FERMT2, FGA, FGD1, FGF20, FGF23, FGF6, FGF8, FGF9, FGFR2, FOS, FOXO3, FPGT, FTL, FTMT, FURIN, FXN, FXYD2, FZD6, GABRB1, GABRG2, GALNT14, GALNT3, GAS1, GEMIN4, GGT5, GHRH, GIP, GJA10, GJB2, GJB4, GLRB, GLS, GLUL, GNAI1, GNAL, GNAS, GNAT2, GNB3, GNB4, GNB5, GNG10, GNG11, GNG12, GNG13, GNG2, GNG3, GNG5, GNG7, GNGT1, GNGT2, GNPAT, GP5, GP9, GPC3, GPR35, GPX7, GRB2, GRIK3, GRK2, GSK3A, GSTA5, GTF2A1, GTF2F1, GTF2H4, GTF2IRD1, GYG2, GYS1, GZMB, H1-3, H2AC7, H2AZ1, H3-3B, H3-4, H3C13, H3C15, H4C16, H4C9, H6PD, HADH, HADHA, HELZ2, HLA-A, HLA-B, HLA-DMA, HLA-DMB, HLA-DQA1, HLA-DRB5, HMGB1, HNF4A, HNRNPA0, HPRT1, HS3ST3A1, HS6ST3, HSD11B1, HSD17B1, HSD17B12, HSPB1, ICOS, ICOSLG, IDH1, IFIT1, IFIT2, IFNA8, IFNB1, IFNG, IL12B, IL1B, IL1R1, IL3RA, IL5, IMPA1, INPPL1, INS, INSM1, IQGAP1, IRAK1, ITGA2B, ITGAV, ITGB1, JAG1, JAK3, JMJD7-PLA2G4B, KAT2A, KCNC1, KCNJ10, KCNJ6, KIF9, KIT, KLB, L1CAM, LAMTOR5, LCP2, LCT, LDHB, LDLR, LIG1, LILRB2, LOX, LPCAT1, LPIN2, LPL, LRR1, LSM5, LY96, MAD2L1, MAP2K1, MAP3K3, MAPK10, MAPK11, MAPK7, MAPK9, MAPKAPK2, MBOAT1, MCF2, MCM10, MCM2, MCM3, MCM6, MCM7, MCOLN1, MDM2, MDM4, MED1, MED13L, MEF2C, MGAT4C, MGAT5, MGST1, MIB1, MIS18A, MMP15, MMP2, MMP9, MT-ATP8, MT-CO1, MT-CO3, MT-CYB, MTHFD1, MTOR, MUCL1, MYC, MYL2, MYL6, MYL7, NAGLU, NARS1, NARS2, NCAN, NCBP1, NCOA1, NCOA2, NCOA3, NDST4, NDUFS7, NECAP1, NEDD1, NEDD4L, NEUROD1, NFYA, NME1-NME2, NOD2, NOP16, NOS2, NOTCH2, NR3C1, NRAS, NRG3, NRG4, NT5C, NUDT21, NUP107, NUP133, NUP205, NUP35, NUP85, OCLN, ODF1, OGDH, OR2D3, OR52W1, ORAI1, ORC5, PACS1, PALS1, PARN, PARP2, PCCB, PCK1, PCNA, PCYT1A, PDE6A, PDGFD, PDGFRB, PDHX, PDPK1, PECAM1, PFDN6, PFKP, PGAM2, PHLPP1, PI4K2B, PIGO, PIGY, PIK3C3, PIK3CA, PIK3CB, PIK3R1, PIK3R3, PKLR, PLA2G10, PLA2G12A, PLA2G2E, PLA2G2F, PLA2G4A, PLA2G4E, PLA2G5, PLA2G6, PLAUR, PMVK, POLA2, POLD2, POLD3, POLD4, POLE, POLR2B, POLR2C, POLR2D, POLR2E, POLR2F, POLR2J, POLR2J3, POLR2K, POLR2L, POLR3D, POLR3GL, POLR3H, POT1, PPP1R12A, PPP2R1B, PPP2R5D, PPP2R5E, PPP3R1, PRELP, PRIM2, PRKACB, PRKAG1, PRKAR1A, PRKAR1B, PRKAR2A, PRKCA, PRKG2, PROKR1, PROKR2, PSAT1, PSMA3, PSMA4, PSMA6, PSMA7, PSMA8, PSMB1, PSMB2, PSMB3, PSMB4, PSMB5, PSMB6, PSMB7, PSMB8, PTK2, PTPN1, PYGB, RAC1, RAC3, RAD51C, RALB, RASGRF1, RB1, RBL1, RBPJ, RBX1, RDX, RER1, RFNG, RHOA, RHOBTB3, RIPK1, RNASEH2C, RND1, ROCK1, RPA2, RPA3, RPL37, RPS27A, RPS4X, RPS6KA1, RPS6KA3, RPSA, RRH, RUFY1, RXRB, SAA1, SC5D, SCNN1A, SDC4, SEC11C, SGMS1, SHC4, SLC10A1, SLC12A7, SLC15A3, SLC1A5, SLC1A7, SLC26A9, SLC27A1, SLC30A2, SLC30A5, SLC41A1, SLC5A8, SLC6A9, SLC7A10, SMAD4, SMPD4, SNAP47, SNRPF, SNURF, SOD2, SOS1, SP110, SPC24, SPHK2, SPTA1, SQOR, SRC, SRGAP1, SRP9, ST3GAL2, STAT5A, STRADA, STX10, STX1B, SULT1C4, SYCP2, SYK, TAF1C, TBK1, TBP, TCP1, TECR, TG, TGFB1, TGIF2, THEM4, TNFRSF18, TNNI1, TNNI3, TP53, TPM2, TPM3, TPX2, TRAF6, TRIB3, TRIM24, TRIM33, TRIM9, TRPC3, TTK, TUBA1A, TUBA1B, TUBB6, TXN, TYMP, U2AF2, UBA52, UBA7, UBE2D1, UBE2E1, UBE2J1, UBE4A, UBTF, UCK2, UGT2B11, UGT2B17, UGT2B7, ULK1, USP9X, VAMP7, VARS1, VEGFD, WASL, WNT2, WNT2B, XRCC1, XRCC5, XRN1, XYLB, YPEL1, YWHAB, YWHAE, ZNF234, ZNF473

Column: CAS-112-4377-s001.xlsx-Supplementary_Table_8-Unnamed_20
Caption: Research [JFCR]. Clinical information of samples analyzed in this study is shown in Table **[Link]**  Supplementary Material  Click here for additional data file
Genes (580): AASS, ABCC6, ABCD2, ABR, ACADVL, ACO1, ACO2, ACOT7, ACRBP, ACSL5, ACVR2A, ACYP2, ADAR, ADCY1, ADCY4, ADCY7, ADCY8, ADCY9, ADH5, ADH6, ADRB2, AFMID, AGPAT3, AGT, AK1, AK4, AKR1B1, AKT1, AKT2, AKT3, ALDH6A1, ALDH9A1, AMT, AMY1B, ANAPC10, ANGPT2, AP1G1, AP2M1, AP2S1, APC, APOA1, APP, APRT, ARHGAP26, ARHGAP35, ARPC1B, ARPC4, ATF1, ATF2, ATF3, ATP1A4, ATP2A1, ATP5PD, ATP5PO, ATP6V0E1, ATP6V1B2, ATR, AVP, B2M, B3GAT1, B3GAT2, B3GNT6, B4GALT1, B4GALT3, BAD, BAX, BCL2, BEX3, BGN, BHMT, BLOC1S6, BRCA1, BRCA2, BTC, BTK, C1S, CACNA1A, CADM2, CADM3, CALM3, CALR, CANX, CARD9, CASP3, CAV1, CBLB, CCL8, CCN2, CCNA1, CCR7, CCR9, CCT3, CD14, CD4, CD69, CDC23, CDC25A, CDK1, CDKN1A, CDKN1B, CENPI, CENPQ, CFL1, CGA, CHMP4B, CHPF, CHRM3, CHRNB3, CHST1, CHST13, CLDN4, CLDN5, CLDN7, CLP1, CNOT12, COL17A1, COL1A1, COL3A1, COL4A2, COL4A4, COL6A3, COL8A1, COX5B, CPSF2, CRB3, CREB3, CRK, CRYAB, CSF2, CSGALNACT1, CSNK1D, CXCL2, CXCR4, CYP1A1, CYP2A13, CYP2C8, CYP2C9, CYP2J2, CYP39A1, CYP7B1, DCTN1, DDX5, DDX6, DDX60, DEFB112, DEFB119, DGCR8, DGKH, DHRS3, DNM2, DOLPP1, DPYD, DTX4, DUSP3, E2F2, E2F3, EBP, EDNRA, EIF4EBP1, ELAVL1, ELK4, ENOPH1, EP300, ETFA, EXOSC3, EXOSC9, EXTL3, F11R, FANCE, FAR1, FASTKD4, FBXL5, FBXO17, FBXO27, FBXO43, FCGR1A, FCGR3B, FGB, FGF10, FGF18, FGF22, FGF7, FGF9, FGFR4, FLOT2, FLT3, FOXO4, FURIN, FZD7, FZD9, G6PD, GAB2, GABRB2, GABRG3, GAD1, GAK, GALK2, GALNT8, GANAB, GBA1, GDNF, GHRHR, GJB3, GLP1R, GMNN, GNA12, GNAO1, GNAZ, GNB4, GNG10, GNG11, GNG12, GNG13, GNG3, GNG4, GNG7, GNG8, GNGT1, GNGT2, GOT1, GP9, GPAA1, GPC1, GRB2, GRIK4, GRIN2D, GRK2, GSK3A, GSTA4, GSTO1, GTF2A2, GTF2F2, GTF2H1, GYPA, GYS2, H1-4, H2AC19, H2AX, H2BC5, H3C14, H3C15, H4C9, HCK, HDAC3, HDAC7, HEMK1, HEXA, HEYL, HIBCH, HIF1A, HK3, HLA-B, HLA-DMA, HLA-DMB, HLA-DPB1, HLA-DQA2, HLA-F, HMGB1, HNF4G, HRAS, HS3ST6, HSD17B1, HSD17B3, HTR3A, ID4, IFI44, IFIT1, IFNA10, IFNA7, IFNAR1, IKBKB, IL2, IL5RA, IMPA2, INS, IRAK2, IRAK4, IRF1, ITGA3, ITGA7, ITGB3, ITGB5, JAK2, JUN, KCNC2, KCNJ12, KCNJ8, KHK, KIF13A, KIF1B, KLC2, KLC3, KLKB1, KRAS, LAMC2, LAPTM5, LCAT, LCK, LDHA, LIPC, LMNA, LSM4, LY96, MAP2K1, MAP2K2, MAP3K14, MAPK1, MAPK10, MAPK11, MAPK14, MAPK3, MAPK9, MAT2B, MBD4, MCM2, MCM3, MCM4, MCM7, ME1, MED4, MEFV, MELK, METTL2B, MGST2, MMP1, MMP16, MMRN1, MNAT1, MPV17L, MRE11, MT-CO2, MTHFR, MTOR, MTTP, MYC, MYD88, MYH1, MYL3, NANP, NARS2, NCAN, NCF4, NCK1, NCOA1, NCOR1, NDC80, NDST2, NELFB, NEUROG3, NFAT5, NFX1, NGF, NMNAT3, NMS, NOD2, NOS3, NOTCH3, NRG1, NRG2, NSL1, NUP107, NUP133, NUP210, NUP214, NUP42, NUP43, NUP50, OR4K13, OR56A4, ORC1, P4HA1, PARN, PCF11, PCK2, PCNA, PDE11A, PDE5A, PDE6G, PDGFRB, PDPK1, PDX1, PELI3, PGK1, PHAX, PHLPP1, PHOSPHO1, PI4K2A, PIGL, PIGU, PIK3CA, PIK3CB, PIK3R1, PIK3R4, PLA2G10, PLA2G12A, PLA2G12B, PLA2G1B, PLA2G4A, PLA2G5, PLA2G6, PLCG1, PLG, PLXNA2, PLXNB1, POLA2, POLB, POLD1, POLD3, POLD4, POLE, POLE2, POLR1A, POLR1B, POLR1C, POLR2C, POLR2D, POLR2E, POLR2F, POLR2G, POLR2K, POLR3B, POLR3GL, PPM1A, PPP2CA, PRIM1, PRKACB, PRKACG, PRKAR1B, PRKAR2A, PRKCB, PRKCG, PROZ, PSMA1, PSMA4, PSMA5, PSMA7, PSMA8, PSMB1, PSMB2, PSMB3, PSMB4, PSMB5, PSMB6, PSMB7, PSMB8, PSMB9, PSME4, PTK2, PTPN6, PTPRC, RAB5A, RAC1, RAC2, RAD1, RALGDS, RANBP2, RAP1A, RAPGEF3, RASGRF2, RB1, RBPJ, RET, RFC2, RHOA, RICTOR, RLN3, ROCK1, RPA2, RPA3, RPL38, RPS27A, RPS4Y1, RPS6KA1, RPS6KA2, RPSA, RPTOR, RRAS, RRH, RXRA, RXRG, RYR2, SAMM50, SC5D, SEC22B, SEC23A, SEMA4D, SESN1, SGMS1, SGO2, SGSH, SH3GL2, SHH, SLC10A2, SLC16A3, SLC26A3, SLC26A7, SLC2A2, SLC30A3, SLC30A7, SLC38A2, SLC39A6, SLC3A1, SLC44A3, SLC6A1, SLC6A11, SLCO1C1, SMAD3, SMAD7, SMAP2, SMC4, SNAP25, SNAPC1, SNRPG, SNW1, SPCS2, SPCS3, SPTAN1, SPTB, ST3GAL1, ST3GAL3, ST8SIA3, STAT5B, STK26, STRADA, STS, STX8, SULT1B1, SUPT4H1, TAAR6, TAF1B, TAF9, TAS2R3, TEAD2, TF, TGFBR1, THEM4, THRB, TINF2, TNNT1, TNPO1, TPD52L1, TPM1, TPM4, TRIM25, TRPC6, TUBA1C, TUBB, TUBB1, TUBB4A, TXNDC5, TXNL4A, TXNRD1, UBA52, UBE2D1, UBE2D2, UBE2E1, UCK1, UGT1A9, UGT2B10, UGT2B4, UMPS, UQCRH, UQCRHL, UTS2, VASP, VAV1, VAV2, VPS37D, VTN, WARS1, WASL, WNT11, WNT6, WWOX, XBP1, YARS2, YES1, YWHAB, ZFP36, ZNF266

Column: CAS-112-4377-s001.xlsx-Supplementary_Table_8-Unnamed_21
Caption: Research [JFCR]. Clinical information of samples analyzed in this study is shown in Table **[Link]**  Supplementary Material  Click here for additional data file
Genes (566): AAAS, ABCA1, ABCA3, ABCB5, ABCC3, ABCC4, ACAN, ACER3, ACLY, ACOX1, ACSL6, ACTG2, ADAM17, ADCY1, ADCY2, ADCY4, ADCY8, ADCYAP1, ADH1A, ADH1B, ADRB1, AGPAT4, AIMP2, AK2, AKR1B1, AKT1, AKT2, AKT3, ALG1, AMDHD1, AMY1C, AP1S3, AP2A1, AP2S1, APEX1, APP, AR, AREG, ARF1, ARHGAP4, ARHGEF16, ARIH2, ARPC3, ARRB1, ARSL, ASB17, ATG7, ATP1B1, ATP1B2, ATP2A2, ATP6V0C, ATP6V1E2, ATP6V1F, ATXN1, AVP, AWAT2, AXIN1, B4GALT2, B4GALT4, BANF1, BCL2L1, BCR, BHMT, BID, BIRC5, BLNK, BLOC1S1, BMAL1, BMAL2, BRAF, BRCA2, BST2, BUB1, C1D, C1GALT1, C1QBP, C1QC, C2, CACNG7, CASP3, CCL7, CCN2, CCNE1, CCR8, CD14, CD22, CD28, CD40LG, CD80, CD8B, CDC14B, CDC16, CDC23, CDK1, CEBPB, CEP164, CEP250, CERS4, CETP, CHMP6, CHP2, CHRM5, CHRNA1, CHRNB2, CHRNB4, CHST3, CHST9, CLDN19, CLDN20, CLDN3, CLDN4, CLTA, CNOT10, CNOT9, COL1A2, COL4A3, COL7A1, COL8A2, COPA, COX4I1, CPSF3, CR2, CREB1, CREB3L3, CREBBP, CSF2RA, CSNK1E, CSTF1, CTSB, CXCL3, CXCL8, CYB5R1, CYP19A1, CYP1A1, CYP1A2, CYP2C9, CYP3A4, DCBLD2, DCP2, DDX10, DDX18, DEFB113, DEFB121, DGKK, DLL1, DOCK2, DPM1, DPYSL2, DTX1, DUSP4, DYNC1H1, E2F3, E2F4, ECHS1, ECM1, EDN1, EHHADH, EIF3E, EIF4G1, ELOVL2, ENPP1, ERBB2, ERBB4, ESR1, ETFB, ETS1, EXOC8, EXOSC1, EXOSC4, FADS2, FAM162A, FANCB, FASN, FBP1, FBXO6, FBXW4, FBXW7, FCGR2A, FCGR3B, FDXR, FGF10, FGF17, FGF8, FGFR1, FGG, FKBP1A, FOXA2, FOXO1, FZD10, FZD8, G6PC1, G6PC2, GAB1, GABRB3, GABRR1, GAD1, GAD2, GADD45A, GATA2, GCLC, GCNT1, GDNF, GFRA1, GIP, GJB5, GLA, GLDC, GLRA3, GNA11, GNA12, GNAT1, GNB1, GNB4, GNG10, GNG11, GNG13, GNG2, GNG4, GNG5, GNG8, GNGT1, GNGT2, GNPAT, GNPNAT1, GPAT2, GPC3, GPX6, GRB2, GRIK5, GRIN1, GTF2A1, GTF2B, GTF2H2, GTF3C5, GXYLT1, H1-5, H2AC14, H2AZ1, H2BC1, H2BC26, H2BC3, HABP4, HAL, HBEGF, HDAC3, HELZ2, HGF, HK1, HLA-A, HLA-C, HLA-DRB1, HLA-G, HMGCL, HNF1A, HNRNPUL1, HRAS, HRH1, HSD17B3, HSP90AA1, HSPA1B, IAPP, IARS2, ICAM1, IDS, IFIT3, IFNA14, IFNA17, IFNA8, IKBKB, IL13, IL1A, IL1B, IMPDH1, INPP5D, INPPL1, IRAK1, IRAK4, IRF2, IRF3, ISG15, ITGA2B, ITGA4, ITPR2, JMJD1C, JMJD7-PLA2G4B, KAT2B, KCNC3, KCNJ15, KCNJ9, KHSRP, KIDINS220, KIF18A, KLKB1, KRAS, L1CAM, LARS1, LATS1, LCK, LCMT2, LDHAL6B, LEF1, LEP, LFNG, LHB, LIPE, LMNA, LNPEP, MAFA, MAGI2, MAP2K2, MAP2K3, MAP2K6, MAP3K14, MAP3K7, MAPK1, MAPK11, MAPK12, MAPK14, MAPK3, MAPK9, MAT1A, MBOAT2, MCM10, MCM3, MCM4, MCM5, MDH1, MDM2, ME1, MEN1, MGST1, MGST3, MIS18BP1, MLH3, MLST8, MLYCD, MMAB, MMP1, MMP17, MMS22L, MSRA, MT-ATP6, MT-CO2, MT-CO3, MTHFD2, MTOR, MUC17, MYL4, MYL7, NCBP1, NCF2, NCK1, NCOR2, NDC80, NDST4, NDUFA1, NDUFA2, NECAP1, NECTIN3, NFKBIA, NGF, NGFR, NKX6-1, NOG, NOP56, NOS2, NOTCH4, NR1D1, NR4A1, NRAS, NTN4, NUP107, NUP188, NUP54, NUP88, OPRM1, OR4K2, OR56A1, OR5I1, ORC1, ORC2, P2RY12, P4HA1, P4HB, PARD6G, PARN, PCNA, PDE10A, PDE9A, PDHA1, PDPK1, PEDS1-UBE2V1, PELI3, PFKFB1, PGAM1, PGR, PIGV, PIK3CB, PIK3CD, PIK3R2, PIP5K1A, PKLR, PKP1, PLA2G10, PLA2G12B, PLA2G2A, PLA2G4B, PLA2G6, PLAGL1, PLAUR, PLD6, PLXNB3, PNLIPRP2, PNP, POLA1, POLD2, POLD3, POLE2, POLR2D, POLR2E, POLR2F, POLR2G, POLR2H, POLR2K, POLR2L, POLR3C, POLR3E, PPP2CA, PPP2CB, PRICKLE1, PRIM2, PRKAR1A, PRKAR2A, PRKAR2B, PRKCG, PROC, PRPS1L1, PSMA1, PSMA2, PSMA5, PSMA6, PSMB1, PSMB10, PSMB2, PSMB3, PSMB4, PSMB5, PSMB6, PSMB7, PSMB8, PSMB9, PSME3, PTCH1, PTEN, PTK2, PTPRC, PTPRN, RAC1, RAC3, RAD9A, RAP1B, RASGRP3, RASSF1, RBL1, RFC2, RFC3, RHEB, RHOBTB2, RICTOR, RNF135, ROBO1, ROCK1, RPA2, RPL14, RPS5, RPS6KA1, RPS6KA2, RPS6KA3, RXFP2, RXRB, SAP30, SAR1B, SCP2, SDC1, SDC3, SEC24C, SEC31A, SEC62, SF3B2, SGCG, SGO1, SH2B1, SHC4, SLBP, SLC25A17, SLC26A2, SLC35D1, SLC39A1, SLC39A7, SLC3A2, SLC5A11, SLC6A11, SLC6A12, SLC6A20, SLCO1A2, SMAD3, SMC1A, SNAPC2, SP1, SPI1, SPP1, SPTB, SQLE, SRSF1, SSRP1, ST3GAL2, STAT1, STX1A, SUPT5H, TAB3, TAF10, TAF1A, TARS2, TAS2R9, TCERG1, TFRC, TGFBR2, THBS4, THPO, THRA, THY1, TICAM2, TIMM10B, TLR6, TNFRSF1A, TNNT2, TNRC6B, TP53BP1, TPM1, TUBA4A, TUBB6, TUBGCP3, UBE2D2, UBE2D3, UBE2E1, UBE2J2, UBE2L6, UGT2A3, UNC5B, UPP1, UPRT, UROD, VAMP4, VAMP8, VASP, VAV1, VAV2, VCAN, WAS, WASL, WNT1, WNT10B, XPO5, YBX2, YWHAB, ZNF274

Column: CAS-112-4377-s001.xlsx-Supplementary_Table_8-Unnamed_22
Caption: Research [JFCR]. Clinical information of samples analyzed in this study is shown in Table **[Link]**  Supplementary Material  Click here for additional data file
Genes (563): ABCC6, ABCC9, ABR, ACIN1, ACVR2B, ACYP1, ADAM19, ADCY2, ADCY9, ADCYAP1R1, ADH1A, ADH1B, ADM, ADRA1D, AGPAT5, AGPS, AKAP7, AKR1D1, AKT1, AKT2, AKT3, ALDH1A3, ALDH3A2, ALDH7A1, ALDH9A1, ALG8, AMY2A, AP1S2, AP2A2, AQP1, ARFGEF2, ARHGEF4, ARHGEF9, ARNT2, ARPC1B, ARPC5, ARRB1, ARSB, ARSF, ASB11, ASNS, ATP1B3, ATP2A2, ATP2A3, ATP5F1C, ATP5PO, ATP6V0A4, ATP6V0D1, ATP6V0E1, ATP6V1C1, AXIN2, B4GALT3, BAX, BCAN, BID, BLOC1S6, BRAF, C2, C3, C8A, CACNG8, CAD, CALM1, CAMK1D, CANT1, CAP2, CARS1, CCNB1, CCNE2, CCNH, CCRL2, CD19, CD28, CD4, CD72, CD80, CD86, CDC16, CDC20, CDC23, CDC40, CEBPD, CENPF, CERK, CFB, CFTR, CGA, CHPT1, CHRNA2, CHRNB3, CHRND, CHST12, CHST3, CLDN3, CLDN7, CLOCK, CLTA, CLTC, CLTCL1, CNDP2, CNOT8, COL2A1, COL4A4, COL8A1, COL9A1, COPB1, CPSF2, CPSF7, CREBBP, CRP, CSF2RB, CSK, CSNK1D, CSNK2A2, CSTF2, CTBP2, CTNNA1, CTRB2, CTSD, CTSG, CTSK, CUX1, CXCL8, CXCR4, CYP17A1, CYP1A1, CYP1A2, CYP1B1, CYP26C1, CYP2C18, CYP3A5, CYP7A1, DCP1B, DCTN1, DCTN2, DDIT3, DDX3X, DECR1, DEFB114, DEFB123, DGCR8, DGKK, DIS3, DLD, DMD, DNA2, DNAJB9, DNAJC3, DPM2, DSE, DTX4, DUSP6, DYNC1I2, E2F5, EGF, EGFR, EHD1, EIF5, ELOVL5, EP300, ERO1A, ETF1, ETFDH, ETS2, EXOSC3, EXOSC5, EXOSC9, EXT1, FADS2, FANCF, FBXO4, FECH, FGF9, FGFR1, FGFR1OP2, FGFR3, FLT1, FMO1, FN1, FOXO1, FPGT, FYN, GABRG2, GABRR2, GALNT18, GCLM, GFRA2, GIPR, GJB7, GK, GLB1, GNA11, GNA15, GNAT2, GNB2, GNG11, GNG12, GNG13, GNG5, GNG7, GNG8, GNGT1, GNGT2, GOT2, GPAM, GRB7, GRIN2A, GSK3A, GSS, GSTA5, GSTM4, GTF2A2, GTF2B, GTF2E1, GTF2H2, GTF2H3, GTF3C4, GUCY1A2, H1-1, H2AC6, H2BC5, HADHA, HAO1, HBQ1, HDAC1, HJURP, HLA-DMA, HLA-DPA1, HLA-DQA1, HLA-DRB3, HLA-F, HMGB1, HMGCR, HRAS, HRC, HRH2, HS6ST3, HSD17B11, HSD17B12, HSP90AA1, HSP90AB1, HSPA1L, HSPA2, HSPA5, HTR3B, ICAM1, ICOS, IFNA1, IFNA10, IFNA16, IFNA17, IFNA21, IKBKB, IKBKG, IL17RB, IL1R2, IMPDH2, INHBA, INS-IGF2, IRAK2, IRF3, IRF9, ITGA11, ITGA2B, ITGA4, ITGA5, ITGB3, ITPR3, IVD, JAK1, JAK2, JUN, JUP, KARS1, KCNC4, KCNJ10, KCNJ16, KIF2B, KIFAP3, KL, KNG1, KRAS, LCMT1, LEF1, LHB, LPA, LRP2, LRR1, LSM11, MAML3, MAN1C1, MAP2K1, MAP2K2, MAP3K7, MAPK10, MAPK11, MAPK12, MAPK13, MAPK3, MAPK7, MAPK9, MAPRE1, MARS2, MASP1, MBP, MCF2, MCM3, MCM4, MCM5, MCM6, MDH2, MDM2, MED11, MEF2C, MEFV, MFNG, MGAT4A, MLH1, MOB1B, MRC1, MT-ATP8, MT-CO1, MT-CYB, MTMR14, MTMR2, MUC15, MUC5B, MYD88, MYL6, NAA38, NCAM1, NCAN, NCOR2, NDST2, NDUFA3, NELFA, NELFCD, NEU4, NF1, NFAT5, NFKB1, NIP7, NMNAT2, NR1D1, NR3C2, NRAS, NRG2, NRP1, NSF, NT5C2, NTRK1, NUDT21, NUP133, NUP205, NUP62, OCRL, ONECUT3, OR10P1, OR2AK2, OR5I1, ORC2, ORC4, P2RX3, P2RY1, PABPC1, PAFAH1B1, PAK1, PANK1, PAPOLA, PARD6B, PAX4, PCCA, PDE1B, PDHB, PDIA3, PDK1, PDYN, PEX2, PFKFB3, PGAM1, PIDD1, PIGB, PIK3CD, PIK3CG, PIK3R1, PIK3R3, PIP5K1B, PKM, PLA2G10, PLA2G2E, PLA2G2F, PLA2G4A, PLA2G4B, PLA2G4C, PLCB1, PLEC, PLXNB1, PMM2, PNLIPRP1, POLD1, POLD4, POLE, POLL, POLR2A, POLR2B, POLR2E, POLR2F, POLR2G, POLR2H, POLR2I, POLR2L, POLR3D, PPA1, PPARD, PPP2CA, PPP2CB, PPP2R1A, PRIM1, PRKAG3, PRKAR1B, PRKAR2B, PRKCQ, PROS1, PRPS1, PSENEN, PSMA2, PSMA3, PSMA6, PSMA7, PSMB10, PSMB2, PSMB3, PSMB4, PSMB5, PSMB6, PSMB7, PSMB8, PSMB9, PSMC1, PTGDR2, PTGS2, PTH2R, PTPRF, RAC1, RAD1, RAD17, RAD23A, RAET1E, RAF1, RAN, RANBP2, RASGRP1, RB1, REC8, RET, RFC3, RFC4, RICTOR, RLN3, ROBO1, ROBO2, RORA, RPS15A, RPS6, RPS6KA2, RPS6KA3, RPS6KA5, RPS6KB1, RPSA, RUNX2, RXRG, SAR1B, SEC11C, SEC24B, SEC24D, SEH1L, SGPP1, SHC1, SHC4, SKA1, SKA2, SLC14A1, SLC22A12, SLC25A10, SLC29A3, SLC36A1, SLC38A4, SLC39A5, SLC41A2, SLC44A5, SLC6A12, SLC6A6, SMC1A, SMC1B, SMO, SNAPC3, SNX5, SOCS1, SPCS3, SPTBN1, SRC, SRSF2, SSBP1, ST3GAL3, ST3GAL4, ST6GALNAC4, STAT1, STAT2, STAT5B, SUN2, SUOX, SUPT4H1, SYNJ2, TAB3, TAF1C, TAGLN, TAS1R3, TAT, TBXA2R, TCP1, TFDP1, TGIF2, TIAM1, TIMM13, TIMP1, TM7SF2, TNFAIP3, TNFRSF17, TOLLIP, TP53AIP1, TPM1, TPR, TRAF6, TRIB3, TUBA1C, TUBA3C, TUBB4B, TUBGCP3, U2AF1, U2AF2, UBA52, UBE2D3, UBE2K, UBTF, UGP2, UGT1A4, UGT2B7, UROC1, USP18, VAMP2, VAMP8, VASP, VCAM1, VCL, VEGFA, VPS37B, WNT10B, XAF1, XPA, XPO1, XRCC4, ZAP70, ZNF273
